Gene lists read by software from the paper's tables and supplementary files (Rummagene). Names were converted to human gene symbols, whatever the organism studied; row order is not kept.

Genes (18): C12orf57 C4A ACKR2 CD80 DIO3 ENPP3 SEMA4D MAB21L3 DIO2 C7 CENPX UBA7 C5 C3 NDUFA2 C9 C6 C2
Column: 41467_2022_34232_MOESM8_ESM.xlsx-Figure_5-Unnamed_12; 41467_2022_34232_MOESM8_ESM.xlsx-Figure_5-Unnamed_28

Genes (5): F2 F3 ATP5PF F7 F5
Column: 41467_2022_34232_MOESM8_ESM.xlsx-Figure_6-Unnamed_2

Genes (5): BAG6 C6orf47 MSH5 CLIC1 GPANK1
Column: 41467_2022_34232_MOESM8_ESM.xlsx-Figure_6-Unnamed_11

Paper: PMC9633595
